Paper: PMC12860845
Source: Rummagene, which extracts columns of genes from supplementary tables. Genes are given as human symbols even where the study used another organism, and not in the table's order.

Column: 10689_2025_519_MOESM6_ESM.pdf-2-geneSymbol
Genes (5): GABPA, ETS2, ETV5, ETV6, FLI1
